Paper: PMC7545733
Source: Rummagene, which extracts columns of genes from supplementary tables. Genes are given as human symbols even where the study used another organism, and not in the table's order.

Column: rb-53-05-0306.nxml--Cytokine
Caption: 14 of 62 tested cytokines were significantly elevated compared with those of the controls (**Table 4**)  Cytokines exhibiting significant differences in median fluorescence intensity between participants and controlsTNF-αGRO-αTGF-αIL-15IL-6MCP-3VCAM-1*IL-18IL-23IL-2SCF*IL-8MCP-1IL-31LIF
Genes (9): KITLG IL18 CCL2 IL31 CCL7 LIF IL2 IL6 IL15
